Paper: PMC6471272
Source: Rummagene, which extracts columns of genes from supplementary tables. Genes are given as human symbols even where the study used another organism, and not in the table's order.

Column: ijms-20-01398.nxml--Primer_Name
Caption: interlaced polymerase chain reactions (hiTail-PCR) [36] were performed using degenerate primers and specific nested-primers (**Table 1**)  Specific nested-primers for PpDXS1 promoter amplicationSP1SP2SP3SP4SP5SP6SP7SP8SP9-WTSP9-A16
Genes (8): SP4, SP6, SP5, SP8, SP2, SP3, SP7, SP1
